Source: Rummagene, which extracts columns of genes from supplementary tables. Genes are given as human symbols even where the study used another organism, and not in the table's order.

Genes (5): HSPA1A, HSPA8, HSPD1, HSPE1, IL6
Column: Supplementaryfile1.pdf-0-Group

Paper: PMC12484183
